Source: Rummagene, which extracts columns of genes from supplementary tables. Genes are given as human symbols even where the study used another organism, and not in the table's order.

Genes (363): ACSL4, ADCY7, ADD3, AFAP1L1, AKAP1, AKT3, AMHR2, ANG, ANKH, ANKRD50, AP4B1, APBA2, APOBEC3F, ARHGAP22, ARMC10, ARRDC1, ARSJ, ASGR1, ATP10A, ATP5MGL, ATP5MJ, ATP9A, AURKA, AVEN, B9D2, BCAS2, BICD1, BLZF1, BMAL1, BMP2K, BNC2, C11orf98, C15orf61, C2orf69, C4orf46, C8orf48, CAMK2D, CARD19, CCBE1, CCDC167, CCDC6, CCDC92, CCNB1IP1, CCNJL, CDCA8, CDH13, CDH6, CDIP1, CDK1, CDKN2C, CEBPZOS, CENPL, CENPN, CHCHD5, CHMP4A, CHRM5, CHST3, CIROP, CKAP2, CKS1B, CKS2, CLDN1, CLN6, CMC2, CMTM7, CNIH1, CNKSR3, CNOT2, COMMD4, COX14, COX7C, CPSF6, CUEDC2, DBF4, DCAF4, DCK, DCLK2, DEPDC7, DERA, DHFR2, DHRS7, DIPK2A, DNAJB9, DPYSL3, E2F2, EFNB2, EID1, ELF1, EMP2, ENSA, EPB41L3, ETFA, EVA1A, EVI5L, EYA4, EZH2, FABP5, FAM187A, FBXO34, FBXO45, FCRLB, FEN1, FGF2, FGF5, FLAD1, FLI1, FMN2, FOXM1, FYTTD1, GGCT, GINS2, GLIS3, GNB4, GNPNAT1, GON7, GPR157, GPR162, GPR176, GPR183, GPSM2, GREM2, HDAC2, HINT2, HMBS, HNRNPH2, HS3ST3B1, HTATSF1, HYAL1, ID4, IDH3A, IDI1, IFIT3, IFNGR1, IGF2BP3, IGIP, IL24, INMT, INPP1, INSYN2B, ITGA6, JAK1, JAM3, KBTBD6, KIF20A, KIF22, KIRREL3, KLF12, KLHL28, KPNA1, LAMP2, LARP6, LHFPL6, LINS1, LRIF1, LRP12, LRRC8C, LYSET, MACIR, MALSU1, MAMLD1, MARCHF3, MARCHF4, MARS2, MBIP, MCHR1, MED11, MGAT2, MISFA, MITF, MLLT11, MOCS3, MPP1, MRPL24, MRPL32, MRPL49, MRPL50, MRPL52, MRPL54, MRPL57, MSANTD2, MTERF1, MTURN, MYOCD, NALF1, NANP, NCOA3, NDUFB1, NECTIN3, NENF, NHLRC1, NICN1, NMT2, NOAZFP, NOG, NR2C2, NRIP1, NRIP3, NUCKS1, NXNL2, OR2S2, OR5B21, OXTR, P3H2, PABIR1, PACS1, PAG1, PAK4, PALM2AKAP2, PAWR, PBDC1, PCGF5, PCTP, PDCD10, PDGFC, PDP1, PELO, PEX13, PIP4K2A, PLAG1, PLCB4, PLCD1, PLEKHF2, PLK4, PMEPA1, PNISR, PPIC, PPM1A, PRKAR2A, PRKD1, PRR16, PSMD10, PSMD14, PSMD4, PSMG1, PTP4A1, PTPRG, PWWP2B, RAB29, RAB30, RABIF, RAD51C, RAD54L2, RALB, RANBP6, RBIS, RBM15, RBMS2, RBMXL1, RCCD1, RETSAT, RFFL, RFK, RFX8, RLIM, RMI1, RNF152, RNF182, RPL39L, RPL41, RPS6KB1, RPUSD2, RSBN1, RUFY3, RUSC2, RYBP, SDC2, SEMA3A, SERPINB8, SERTAD1, SH3KBP1, SHISA5, SKA1, SKA2, SKA3, SLC16A1, SLC25A45, SLC35E4, SLC35G1, SLC35G6, SLC44A2, SLC45A3, SMAD9, SMAGP, SMIM10L1, SMYD2, SNRPF, SOX11, SP2, SPR, SRSF4, STAT5B, STIM1, STT3B, SYPL1, SYT11, TAF5, TAS2R30, TCEAL1, TCF19, TDRP, THAP5, THOC7, TICAM1, TICAM2, TIMM8A, TIPRL, TMBIM4, TMEM167A, TMEM200A, TMEM47, TMEM64, TMEM97, TMPO, TNFSF4, TOX2, TPX2, TRAM1L1, TRIM3, TRIM59, TROAP, TSC22D2, TSHZ1, TSPO, TSPYL5, TTC33, UBASH3B, UBC, UBE2T, UBL3, UBL5, UFC1, UQCRFS1, USP1, USP15, VANGL1, VEGFC, VMP1, WBP11, XKR8, XRCC2, XYLT1, YBEY, ZBED6, ZBED8, ZBTB1, ZBTB10, ZC3H12C, ZDHHC16, ZDHHC2, ZEB1, ZFHX3, ZFPM2, ZNF22, ZNF324B, ZNF428, ZNF530, ZNF562, ZNF587B, ZNF654, ZNF70, ZNF726, ZNF808, ZSWIM1
Column: 13059_2021_2465_MOESM4_ESM.xlsx-NucS1-gene
Caption: in Additional file 1: Suppl. Notes, Fig. S16 and Additional files 2, 3 and **4**  Additional file 4. The lists of cell type-specific NucSs-genes for IMR90

Genes (273): ADAM29, ADAMTS16, ADCY2, ADGRB1, AFDN, AFF2, AGBL1, AJAP1, AKAP17A, ALKAL2, ANO5, APBB1IP, APELA, ARPP21, ASMT, ATP2B3, AUTS2, B3GAT1, BGN, BHLHE22, BRINP1, C11orf87, CACNA2D3, CADPS, CALN1, CCDC60, CCR6, CD99L2, CDC14C, CDH10, CDH7, CHRM3, CHST15, CLEC5A, CNGA2, CNTNAP2, CNTNAP4, COMTD1, CPXM2, CRLF2, CSF2RA, CSMD2, CTNNA2, DACT2, DCC, DDX18, DEFB1, DNASE1L1, DPP10, DRD5, DSCAM, DYNLRB2, EBF3, EBP, FAM110C, FAM135B, FATE1, FGFR2, FMR1, FOXC2, FOXI2, FRMD1, FXR1, FZD10, GABRA1, GABRA5, GABRA6, GABRB2, GABRB3, GABRG2, GABRQ, GALNT13, GALNT17, GALNTL6, GCNT2, GCSAML, GIMAP2, GJA4, GJB3, GJB4, GJB5, GLRA3, GLRX3, GPR139, GPR141, GPR26, GPR31, GPR50, GRIK3, GRM3, GRM7, GSC, HAUS7, HDAC4, HMGB3, HRH2, HS3ST4, HS6ST1, HTR1E, ICE1, IGSF21, IKBKG, IKZF1, IL3RA, IRX1, IRX2, IRX4, ISX, KAZN, KCNJ3, KCNK1, KCNQ3, KCNV1, KEL, KHDRBS3, KIAA1217, KLHDC7A, LARGE1, LHX8, LRRC38, LRRC3B, LRRN1, LY86, MAGEA4, MAGEA6, MAGEB5, MAGEB6, MCPH1, MCTP2, MEI4, MGAM, MGMT, MROH5, MT1HL1, MTUS2, MUC16, MYCN, MYL5, MYO3A, MYRIP, NCAM1, NCAM2, NKAIN2, NME8, NMNAT3, NOS1, NPTX2, NRG1, NRG3, NRSN1, NRXN3, NTRK2, NWD2, OLFM4, OPRM1, OR12D1, OR12D2, OR13C8, OR1M1, OR6V1, OR9A4, P2RY8, PASD1, PAX1, PCDH8, PCDHB1, PCDHB2, PCDHB3, PCDHB4, PCDHB5, PDE6B, PDGFRL, PDHA2, PDPN, PGBD5, PIWIL1, PLPP4, PLPPR1, PNMA6E, POM121L12, PORCN, POU3F3, PPP2R2D, PRAMEF1, PRDM2, PROX1, PRR20A, PRRG3, PRSS37, PRSS55, PTER, PTPRD, PTPRN2, PTPRT, QKI, RAB11FIP2, RBFOX1, RBM3, REG1A, REG1B, REG3A, REG3G, RGMA, RGPD4, RIMBP2, RORB, RP1, RYR2, SEL1L, SEMA6A, SETMAR, SEZ6L, SFMBT2, SHH, SHISA6, SHOX, SI, SLC22A2, SLC22A3, SLC35F3, SLC38A5, SLITRK2, SMIM31, SMOC2, SNTG2, SOX1, SOX11, SOX14, SOX2, SPACA7, SPATS1, SRRM4, STAC, STEAP4, SV2C, SYT10, TAC1, TAFA5, TAS2R38, TBC1D25, TBL1X, TCERG1L, TFAP2A, TFB1M, THSD7B, TLL1, TLR4, TMEM132B, TMEM132C, TMEM132D, TPO, TREX2, TRIM24, TRPC7, TSHZ2, TSNARE1, TTC34, TTLL2, UNC5D, UNC80, UNC93A, VCAM1, VCX, VCX3B, VMA21, VWC2, WDR11, WSCD1, WSCD2, WWC3, XKR4, ZNF317, ZNF536
Column: 13059_2021_2465_MOESM4_ESM.xlsx-NucS2-gene
Caption: in Additional file 1: Suppl. Notes, Fig. S16 and Additional files 2, 3 and **4**  Additional file 4. The lists of cell type-specific NucSs-genes for IMR90

Genes (1271): A1BG, A2M, A3GALT2, ABCC4, ABHD15, ABHD16B, ABHD6, ABHD8, ABLIM3, ABR, ABTB1, ACACB, ACAD8, ACADS, ACAP3, ACCS, ACD, ACKR4, ACKR5, ACOT2, ACOT7, ACOT9, ACOX2, ACOX3, ACSF2, ACSL1, ACTG2, ACTMAP, ACVRL1, ACY1, ADA, ADAM8, ADAMTS10, ADAMTS15, ADAMTS2, ADAMTS5, ADAMTS7, ADAMTS9, ADAMTSL5, ADCK2, ADCK5, ADCY7, ADGRA2, ADGRB2, ADGRE5, ADH1B, ADPRHL1, AFF3, AFMID, AGTRAP, AIFM2, AK1, AKR7A3, AKT1, ALDH1L2, ALDH2, ALDH3B1, ALDH4A1, ALG12, ALG9, ALKAL1, ALKBH6, ALPK2, ALX3, AMH, AMIGO3, AMPD3, ANGPTL4, ANKRD23, ANKRD37, ANKRD53, ANO1, ANO4, ANO8, ANPEP, ANTXR2, ANXA1, AP1S1, AP5S1, APBA3, APBB1, APOBEC3C, APOBEC3F, APOBEC3G, APOL1, APOL2, ARFGAP3, ARFIP2, ARHGAP20, ARHGAP23, ARHGAP28, ARHGAP29, ARHGAP31, ARHGAP33, ARHGEF18, ARHGEF19, ARHGEF25, ARID5A, ARL10, ARMC5, ARPIN, ARSA, ASGR1, ASIC3, ASL, ASMTL, ASPSCR1, ATAD3A, ATF5, ATP10A, ATP10D, ATP2A1, ATP5ME, ATP6V1F, ATP8B3, ATP9B, ATRAID, B3GALT4, BABAM1, BAHCC1, BAIAP2, BATF3, BBS1, BCAT2, BEST1, BGLAP, BIN1, BIVM, BIVM-ERCC5, BMI1, BMP1, BOLA3, BORCS8, BRF1, BRSK1, BTBD2, BTN3A1, BTN3A2, BTN3A3, C15orf62, C19orf12, C19orf33, C19orf44, C1QTNF1, C1QTNF12, C1QTNF6, C1RL, C1S, C1orf54, C1orf74, C20orf204, C20orf96, C2CD2, C2CD2L, C3orf18, C3orf62, C8orf33, CABP7, CACFD1, CACNB1, CAMK1, CAMK1G, CAND2, CAPG, CAPN12, CAPN3, CAPN5, CARD10, CARD16, CARD6, CARD8, CARD9, CASKIN2, CASP1, CASP4, CASS4, CASTOR1, CBLN3, CBS, CBY1, CCDC102A, CCDC106, CCDC116, CCDC124, CCDC149, CCDC157, CCDC167, CCDC17, CCDC183, CCDC22, CCDC28B, CCDC40, CCDC57, CCDC61, CCDC68, CCDC78, CCDC80, CCL19, CCL27, CCN4, CD27, CD37, CD4, CD82, CD99, CDH11, CDH6, CDHR5, CDK3, CDK5, CDK5R1, CEACAM19, CEL, CEMIP, CEMP1, CEND1, CENPX, CEP104, CEP89, CERCAM, CFAP119, CFAP141, CFAP251, CFP, CHCHD2, CHID1, CHP1, CHRNA10, CHRNE, CHRNG, CHTF18, CIMAP1A, CIMIP2B, CIPC, CISH, CLDN11, CLDN15, CLDN18, CLDN7, CLIP2, CLIP4, CLN3, CLPP, CLSTN3, CLTB, CNDP2, CNN1, CNPY4, CNTNAP1, COL12A1, COL13A1, COL16A1, COL27A1, COL3A1, COL5A2, COL5A3, COLGALT1, COMT, COPZ2, CORO1A, CORO1B, COX19, COX7C, CPA4, CPEB1, CPLANE1, CPLANE2, CPNE2, CPT1A, CPTP, CRAT, CREBRF, CRELD1, CRIP2, CRISPLD2, CROT, CRTC1, CRYAB, CSDC2, CSF3, CSPG4, CTF1, CTNS, CTSC, CTSD, CTSF, CTU1, CTU2, CUL9, CXCL12, CYB5D1, CYB5D2, CYB5R1, CYB5R5, CYBA, CYLD, CYP4V2, CYRIA, D2HGDH, DAAM2, DAB2, DACT1, DACT3, DBF4B, DBNDD2, DCHS1, DCN, DDHD2, DDR2, DEAF1, DENND2A, DFFB, DGKA, DGKQ, DHRSX, DIO1, DIRAS3, DKK4, DMPK, DNAAF8, DNAAF9, DNAH1, DNAH5, DNAL4, DNASE1L2, DOC2A, DOCK10, DOCK4, DOHH, DOK3, DOK4, DOLPP1, DPAGT1, DPCD, DPP4, DPP7, DPYSL4, DSEL, DTX3, DTX3L, DUSP18, DUSP2, DUSP8, DZIP1, ECSIT, EDA2R, EDDM13, EEF1AKMT3, EEIG1, EHBP1L1, EHD3, ELAC1, ELF1, ELMOD3, ELN, EML2, ENDOG, ENKD1, ENO3, ENSA, ENTREP3, EPHB2, ERBB2, ERLN, ERMAP, ETHE1, ETNK2, ETV5, EVC2, EVI5L, EXOSC8, FAAP24, FABP3, FADS2, FADS3, FAHD2A, FAM13A, FAM161B, FAM171A2, FAM174C, FAM180B, FAM229B, FAM53B, FAP, FAS, FASN, FAT4, FBF1, FBLN5, FBN1, FBN2, FBRSL1, FBXL12, FBXL20, FBXO17, FBXO41, FBXO44, FCGRT, FCSK, FDX1, FDX2, FECH, FES, FGFRL1, FIS1, FITM2, FKBP7, FLACC1, FLI1, FLRT2, FLT3LG, FLYWCH1, FMNL1, FNDC4, FNDC5, FOXP4, FOXRED1, FSTL3, FUOM, FUT2, FYN, GABBR1, GABBR2, GALM, GALNS, GALNT15, GALNT5, GAMT, GANC, GARIN1A, GAS7, GBA1, GBGT1, GBP1, GBP2, GBP3, GCAT, GCLM, GDNF, GDPD3, GFER, GGACT, GGT5, GGT7, GHDC, GHRL, GIPC1, GK, GLB1L, GLI4, GLYCTK, GMIP, GNA11, GNG14, GNMT, GNRH2, GPC2, GPHA2, GPR108, GPR137, GPR151, GPR17, GPRASP2, GPRC5B, GPRIN1, GPX2, GRAMD4, GSDMB, GSDMD, GSTM2, GSTM3, GSTM4, GTF2H5, GTPBP3, GTPBP6, GUCY1B1, GVQW3, GXYLT2, GYPC, H6PD, HBEGF, HDAC11, HDAC4, HDHD5, HEATR9, HELZ2, HEMK1, HEXD, HFE, HGF, HGSNAT, HIGD1B, HIGD1C, HMGCL, HNMT, HOOK3, HPS1, HS1BP3, HSD17B11, HSD3B7, HSPA12A, HSPB8, HSPB9, HSPBP1, HSPD1, HTRA1, HTRA3, HTRA4, HUNK, HYAL3, ICAM1, ICAM5, ICMT, IFFO2, IFI16, IFI27L1, IFNE, IFT140, IFT27, IGFALS, IGFBP6, IGSF8, IKBKE, IL10RB, IL11RA, IL15RA, IL16, IL17RA, IL17RC, IL1B, IL1R1, IL23A, IL7R, IMPDH1, INPP1, INPP5A, INPP5B, INTS9, IPO13, IRAG1, IRAK2, IRF7, IRF9, ISYNA1, ITGA1, ITGB3, ITGB8, ITM2C, IZUMO4, JMJD7, JOSD2, KAT8, KATNB1, KCNH2, KCNIP2, KCNJ14, KCNJ2, KCTD17, KDM4B, KDM8, KIAA1614, KIAA1755, KIF26B, KIF7, KIFC3, KLF4, KLHDC8B, KLHL17, KLHL22, KLHL27, KLHL29, KLHL5, KMT5C, KNDC1, KRABD3, KREMEN1, KRTCAP3, KYAT1, L3MBTL3, LAG3, LAMA4, LAMTOR2, LAT, LDB3, LDLRAD2, LGALS2, LGALS9, LIFR, LIG4, LIMD2, LIMS2, LIPE, LIX1L, LMF1, LOX, LOXL3, LPAR2, LPXN, LRFN3, LRIF1, LRP10, LRP3, LRRC17, LRRC19, LRRC2, LRRC23, LRRC27, LRRC32, LRRC56, LRRC8E, LRRK1, LRRN4, LSM3, LTBP1, LTBP2, LTBP3, LUM, LY6E, LY6G5C, LYPLA2, LZIC, LZTR1, LZTS1, MACROH2A2, MAD1L1, MAD2L2, MAF1, MAMDC4, MAN2B2, MAP3K10, MAP3K6, MAP4K2, MAPK12, MAPK13, MAPK3, MAPKAPK3, MAPKBP1, MARCHF2, MARCHF9, MARK4, MASP1, MATN1, MATN3, MBOAT7, MCOLN1, MCRIP1, MED16, MED24, MEF2B, MEGF8, MEIS3, MESD, METRN, METTL18, MFAP2, MFSD12, MFSD2B, MIB2, MICAL3, MIF4GD, MIIP, MINDY2, MKNK1, MKRN1, MLANA, MLLT6, MMP11, MMP19, MMP2, MN1, MNMIP1, MOB2, MOB3A, MOCOS, MOCS1, MOK, MON1A, MON1B, MOSPD3, MOV10L1, MPP3, MPPE1, MPST, MPV17, MRAP, MRAS, MRC2, MRGBP, MRPL40, MRPL54, MRPL55, MRPS11, MRPS2, MSANTD1, MSL3, MSX2, MTERF4, MTMR11, MTRES1, MTURN, MTX1, MUC1, MUC6, MUTYH, MVP, MXD1, MXD4, MYH3, MYH7B, MYO18A, MYO1F, MYO1G, MYOCD, MYPOP, MZT2A, NABP2, NACAD, NAGA, NAGLU, NAGPA, NATD1, NBPF3, NCAPH2, NCLN, NCR3LG1, NDOR1, NDRG3, NDRG4, NDUFA11, NDUFA7, NDUFAF1, NDUFS8, NEIL1, NEIL2, NES, NEXN, NFATC1, NFS1, NICN1, NICOL1, NID1, NIPAL3, NIPSNAP2, NKX3-1, NLGN2, NLRC5, NLRP1, NLRX1, NMNAT1, NPAS2, NPAS4, NPDC1, NPR3, NR1I3, NR2E3, NR4A3, NRIP2, NRN1L, NRSN2, NUBP2, NUDT2, NXN, NYNRIN, OAF, OBSCN, OGFOD3, OLFML2A, OMG, OMP, OSBPL3, OSBPL5, OSCP1, P2RX4, P3H4, P4HA3, P4HTM, PACSIN3, PALM, PAMR1, PAOX, PAPPA, PAQR4, PAQR7, PARP3, PARVB, PBXIP1, PC, PCBP4, PCOLCE, PDCD1LG2, PDE4A, PDE4C, PDE7B, PDGFRA, PDGFRB, PDRG1, PEAR1, PEPD, PEX6, PFKFB4, PGAM2, PGAP2, PGAP3, PGBD3, PGGHG, PHB2, PHF7, PHKG1, PHLDB3, PHYH, PIANP, PIEZO2, PIH1D1, PIK3IP1, PINK1, PITPNM1, PITPNM2, PKD1, PLA2G15, PLA2G4B, PLAT, PLAUR, PLCXD1, PLD3, PLEKHA2, PLEKHA4, PLEKHF1, PLEKHG4, PLEKHG5, PLOD1, PLPPR2, PMEPA1, PMM1, PNPLA6, PNPO, PODN, PODNL1, POGLUT2, POGLUT3, POLR2E, POLR2F, POLR3K, POLRMT, POPDC1, POU5F2, POU6F1, PPARA, PPCS, PPM1M, PPP1R16A, PPP2R5B, PPP3CC, PRAM1, PRDM11, PRELID3A, PRIMPOL, PRKACA, PRKAR2A, PROCR, PRPH2, PRR13, PRR22, PRR4, PRR5, PRSS12, PRSS8, PRXL2B, PSD, PSMB8, PSMB9, PSPN, PSTPIP2, PTGER1, PTGES, PTGS1, PTGS2, PTN, PTPRCAP, PTPRN, PTRHD1, PWWP2B, PXK, PXMP2, PYCR1, PYROXD2, QRICH2, RAB36, RAB3IL1, RAB42, RAB4B, RABEP2, RABGGTA, RAC3, RAD51D, RAD9A, RAMAC, RASGRF2, RASSF2, RAX2, RBFA, RBM24, RBM38, RBMS2, RBP5, RCN3, RECQL4, REEP2, REEP4, RELB, REP15, REX1BD, RFFL, RFLNB, RFX5, RGL2, RGS10, RGS19, RGS4, RHBDL1, RHOBTB2, RHOF, RILPL1, RILPL2, RIN3, RIPOR2, RIPOR3, RNF123, RNF135, RNF151, RNF170, RNF215, RNF227, RNPEPL1, ROGDI, ROM1, ROR2, RPAP1, RPL34, RPL38, RPS12, RPS23, RPS6KA2, RPS6KB1, RPS6KB2, RPUSD1, RTN2, RUFY3, RWDD4, SAMD11, SAMD14, SAP25, SARM1, SBDS, SCD, SCIMP, SCP2, SCUBE3, SEC31B, SELENBP1, SEMA3B, SEMA4F, SEPTIN1, SEPTIN5, SEPTIN6, SERHL2, SERINC2, SERPINB8, SETD6, SETD7, SFTPB, SFXN5, SGIP1, SH2D4A, SH2D5, SH3BP1, SHANK1, SHANK3, SHC3, SHF, SHISA3, SHISA4, SHLD1, SHROOM1, SIAE, SIDT2, SIK1, SIRPA, SIRT2, SIRT6, SLAMF8, SLC15A3, SLC16A5, SLC1A4, SLC20A2, SLC22A13, SLC22A17, SLC22A4, SLC23A2, SLC25A20, SLC25A22, SLC25A23, SLC25A34, SLC25A42, SLC26A11, SLC29A4, SLC2A11, SLC2A8, SLC39A5, SLC40A1, SLC41A3, SLC43A1, SLC45A1, SLC45A3, SLC46A1, SLC4A3, SLC4A4, SLC5A2, SLC67A1, SLC6A16, SLC6A9, SLC8B1, SLC9A5, SLFN11, SLFN12, SLFN5, SMAD9, SMIM5, SMLR1, SMOC1, SMOX, SMPD1, SMPD4, SMTNL1, SMYD2, SNAP25, SNED1, SNORC, SNPH, SNTA1, SNUPN, SNX15, SPACA9, SPACDR, SPATA20, SPEG, SPEM1, SPHK2, SPPL2B, SPR, SPRED3, SPRN, SPRYD7, SQOR, SRC, SSBP1, SSC5D, SSH3, ST3GAL3, ST6GALNAC4, STAR, STARD3, STAT5A, STIMATE, STING1, STX1B, STX2, STYXL1, SULT1A2, SUN2, SV2A, SVEP1, SWI5, SYNE1, SYNE3, SYNE4, SYNGR1, SYNGR2, SYT11, SYTL2, TAB1, TADA1, TAMALIN, TANGO2, TAS1R3, TBC1D10A, TBC1D16, TBC1D2, TBC1D24, TBC1D25, TBC1D9, TCF20, TCF3, TCIRG1, TCP11L2, TCTN1, TCTN2, TECPR1, TEF, TEKTIP1, TENM4, TEX264, TEX38, TFR2, TGFB1, TGFBR3, TGIF2, TGM1, TGM2, THBS2, THOC6, THRA, TIPE1, TIPE2, TIRAP, TK2, TLCD2, TLN2, TMCO4, TMEM106A, TMEM106C, TMEM119, TMEM14B, TMEM175, TMEM198, TMEM200C, TMEM204, TMEM219, TMEM25, TMEM265, TMEM54, TMEM79, TMEM89, TMOD2, TMTC1, TNC, TNFRSF11B, TNFRSF19, TNFRSF1B, TNFSF12, TNS1, TOLLIP, TOM1, TOMM40L, TP53TG5, TRABD, TRAF1, TRANK1, TRIM17, TRIM3, TRIM38, TRIM46, TRIM47, TRIM66, TRPA1, TRPM4, TRPV1, TRPV4, TSC22D4, TSLIG3C, TSLP, TSPAN12, TSPAN9, TSSK1B, TSSK2, TSSK3, TST, TSTD1, TTC12, TTC21A, TTC36, TTC38, TTC7B, TTLL1, TUBA1B, TUBGCP6, TUSC2, TWF2, TWNK, TWSG1, TXNRD2, TYK2, TYSND1, UBA7, UBAP1L, UBE2D4, UBOX5, UBXN11, UBXN6, UBXN8, UCP3, ULBP3, ULK2, ULK3, UNC93B1, URM1, USE1, UVSSA, VASH2, VCAM1, VILL, VMAC, VPS26B, VPS35L, VPS37D, VPS9D1, VSTM4, VTN, WBP1, WDR18, WDR24, WDR38, WDR4, WDR45, WDR46, WDR5B, WDR97, WDTC1, WFDC1, WLS, WNK4, WRAP53, WTIP, XKR8, XPA, ZACN, ZBTB20, ZBTB47, ZBTB7B, ZC3HAV1L, ZDHHC12, ZDHHC24, ZDHHC8, ZEB2, ZFHX2, ZFPM1, ZKSCAN7, ZMAT5, ZNF112, ZNF181, ZNF219, ZNF223, ZNF239, ZNF25, ZNF250, ZNF283, ZNF284, ZNF296, ZNF333, ZNF34, ZNF341, ZNF343, ZNF446, ZNF469, ZNF527, ZNF565, ZNF568, ZNF585B, ZNF600, ZNF653, ZNF660, ZNF687, ZNF738, ZNF750, ZNF75D, ZNF775, ZNF83, ZNF853, ZNF862, ZNF865, ZSCAN16, ZSWIM9
Column: 13059_2021_2465_MOESM4_ESM.xlsx-NucS3-gene
Caption: in Additional file 1: Suppl. Notes, Fig. S16 and Additional files 2, 3 and **4**  Additional file 4. The lists of cell type-specific NucSs-genes for IMR90

Genes (105): ACTBL2, ANXA5, ARID5B, ATP13A3, BICC1, BTBD3, C8orf48, CAVIN2, CCKAR, CD180, CD28, CD44, CDC42EP3, CDCP1, CFAP299, COL15A1, COL8A1, CP, CRCP, CTSB, CXCL8, DCLK1, DCLK2, DDR2, DNASE2B, DUSP10, E2F3, EHBP1, ERBIN, ETV4, EXOSC9, F3, FAM47B, FGF5, GALNT15, GALNT5, GUCY1A1, HHIP, HMHB1, HNF1B, IGF1, IGFBP5, IKBKB, IL33R, IL7R, IPO5, KCNE4, LAMA4, LCLAT1, LOX, LRRC8D, MAMDC2, MBNL1, MCC, MTSS1, MYOCD, NEIL3, NGF, NKX2-6, NKX3-1, NOX3, NT5C1B, PALMD, PAPPA, PDP1, PIK3CG, PLAT, PLEKHA2, POU2AF2, POU5F1B, PRDM8, PRIM2, PRR16, RAB23, RAB27B, RALGPS2, RAP1A, RAPGEF4, RASSF6, RBMS3, RDH14, RFPL4B, RGS1, RGS13, RGS4, RNF7, RPS23, SGIP1, SH2D4A, SHLD1, SSX2IP, SYT16, TARS1, TBC1D19, TES, THBS1, TMCO5A, TMEM184C, TNFAIP3, TPST1, USP44, VCAM1, XYLT1, ZC3H12C, ZNF281
Column: 13059_2021_2465_MOESM4_ESM.xlsx-NucS4-gene
Caption: in Additional file 1: Suppl. Notes, Fig. S16 and Additional files 2, 3 and **4**  Additional file 4. The lists of cell type-specific NucSs-genes for IMR90

Genes (352): ABCA1, ABCB8, ABHD14B, ABHD15, ABHD5, ACO1, ACTA2, ACTL10, ACTR5, ACVRL1, ADAMTS1, ADAMTS15, ADAMTSL5, ALKBH2, ALKBH4, AMIGO3, ANAPC11, ANAPC15, ANTKMT, ANTXR1, AOC2, APBB1, ARHGEF25, ARSA, ATF6B, ATG13, B3GNT8, B4GALT2, B4GALT3, B9D1, BECN1, BIN1, BRD7, BRF2, BRIX1, BTBD8, BTN3A1, BZW1, C11orf16, C11orf42, C1S, C1orf52, C1orf54, C22orf15, C8orf82, CA9, CAPS, CARD10, CBX7, CCDC102A, CCDC117, CCDC28B, CCDC80, CCNDBP1, CCNH, CCS, CCT3, CCT5, CD37, CDCP1, CDK5, CDRT4, CEMIP, CFAP410, CHCHD10, CIDEB, CIMIP2B, CLDN15, CLU, CNN2, CNOT3, COG4, COL12A1, COL15A1, COL16A1, COL27A1, COL3A1, COPS2, COPS8, COX7A1, CPLANE2, CRELD2, CRY2, CSAD, CSF3, CTSW, CXCL2, CYB561, CYB5D2, CYB5R1, DBP, DCN, DDHD2, DDX20, DENND10, DENND2A, DHCR24, DONSON, DPF1, DPH1, DTWD1, DTX4, DUSP8, EDN1, EFEMP1, ELL3, ELP2, ENG, ENTPD7, EOGT, ESRP2, F2RL2, FAH, FAM131A, FAM161B, FAM229A, FAM43A, FAP, FBLN1, FBN1, FBXO32, FGFR4, FKBP4, G6PD, GALNT15, GATD3, GCLC, GIPC1, GLIPR2, GLRX, GNL2, GNMT, GNRH2, GORAB, GPBAR1, GPHA2, GPN1, GPR151, GPR62, GPSM1, GPX3, GRWD1, GSS, GZF1, HCCS, HGF, HGSNAT, HMOX1, HNRNPDL, HTRA1, ICAM1, IFI16, IFI35, IFIT2, IFT20, IFT27, IGFBP3, IGFBP6, IKBKE, IL11, IL6, IMPA2, INPP5K, IRAG1, ISCU, ITGA11, ITGB1BP2, IVNS1ABP, JMJD7, KDELR3, KDM8, KHDC4, KIAA1614, KLF4, KLHDC8B, KLHDC9, LAG3, LAMA4, LAYN, LGALS1, LIG3, LRRC2, LRRC32, LRRN4CL, LTBP2, LTBP4, LURAP1L, LXN, LY6G5C, MAN2A2, MAP1A, METTL13, METTL26, MMP11, MMP2, MN1, MORF4L2, MRPL19, MRPS14, MTHFR, MTX3, MVP, MYOCD, NCBP1, NELFCD, NES, NFXL1, NID1, NKAPD1, NKIRAS2, NOC2L, NONO, NOP14, NQO1, NT5DC2, OCEL1, ORAI3, P2RY11, P4HA3, PAF1, PANO1, PAPPA, PARP16, PCBD1, PCDH18, PDGFRB, PDHB, PDLIM2, PEAR1, PFDN5, PGAM2, PGAP3, PGPEP1, PHETA1, PLCD3, PLEKHG4, PLIN2, PLIN4, PODN, PPP1R7, PPT1, PRDX5, PROZ, PRP4K, PRR5, PRXL2C, PSEN2, PTGES, PTGS1, PXK, PYCR2, QRFP, RAPGEFL1, RASSF7, RBM38, RDH10, REC8, RFT1, RGS2, RILP, RIT1, RNF114, RNF141, ROM1, RPL27, RPS6KL1, RRAS, RSL1D1, RTRAF, SALL2, SAMD14, SARM1, SCARF1, SCRN2, SEC14L2, SEMA3B, SEMA4D, SERPINB1, SERPINE1, SHISA4, SHROOM1, SIGLEC16, SIPA1, SIRPA, SIRT3, SLC25A19, SLC25A51, SLC33A2, SLC35D1, SLC46A1, SLC46A2, SLC60A2, SMIM43, SMPDL3A, SPACDR, SPATA31G1, SPDL1, SPEG, SPON2, SSB, SSBP4, ST3GAL5, STAT1, SUMF2, SUPT7L, SYNE1, SYNGR3, SYTL2, TACR2, TARBP2, TEX38, TGM1, TGM2, THBS2, THUMPD3, THYN1, TK2, TM4SF1, TMEM134, TMEM138, TMEM214, TMEM79, TMOD4, TNC, TNFAIP3, TNFRSF19, TNFRSF1B, TNS2, TP53I3, TPGS2, TREH, TRPV2, TSC22D1, TTC19, TUBA4A, UAP1L1, UBA7, UBAP1L, UCK1, UNC119B, UTP11, VASH1, VCAM1, VDAC3, VTN, WDR55, WLS, ZBTB39, ZNF385A, ZNF622, ZNF76, ZRANB2
Column: 13059_2021_2465_MOESM4_ESM.xlsx-NucS6-gene
Caption: in Additional file 1: Suppl. Notes, Fig. S16 and Additional files 2, 3 and **4**  Additional file 4. The lists of cell type-specific NucSs-genes for IMR90

Genes (857): AAAS, AARS1, ABCA6, ABCC10, ABCD3, ABHD2, ABHD8, ABL1, ACER2, ACTL10, ACTR1A, ACTR6, ACTRT3, ACVR2A, ADA, ADAM10, ADAM15, ADAMTS10, ADAMTS12, ADAMTSL1, ADCK5, ADIPOR2, ADRM1, ADSS2, AFAP1L1, AGTRAP, ALKBH7, ALPK1, ANKRD11, ANKRD35, ANKRD36, ANKRD36B, ANKRD37, ANO8, ANTKMT, AOPEP, AP3M2, AP5S1, APBA3, APRT, AQP11, ARHGEF10, ARHGEF37, ARID4A, ARMC1, ARSI, ASB5, ASXL2, ATAD2, ATG4C, ATXN7L3B, AVPI1, B3GNT9, BAD, BAG3, BANP, BARD1, BBOF1, BBX, BCAT2, BCO1, BID, BIRC2, BLOC1S3, BMP2, BMPER, BOD1, BPTF, BRI3BP, BRMS1L, BRSK2, C10orf143, C15orf61, C1orf174, C1orf53, C5orf34, CAAP1, CAMSAP2, CAMTA1, CAPN15, CASP1, CASS4, CAST, CAV1, CAVIN3, CBX3, CCDC107, CCDC117, CCDC167, CCDC32, CCDC71L, CCDC74B, CCDC85B, CCDC88A, CCDC93, CCL13, CCN4, CCNB1IP1, CCND3, CCNK, CCNQ, CCR10, CD99, CDC25A, CDC25B, CDC37, CDIPT, CDK8, CEMIP, CENPB, CEP135, CEP97, CFAP43, CFAP54, CFDP1, CFH, CHAF1A, CHAF1B, CHAMP1, CHCHD10, CHCHD6, CHIC2, CHST11, CIART, CIPC, CISD1, CLBA1, CLDN23, CLEC2B, CLSPN, CLU, CMSS1, CNKSR3, CNNM2, CNNM3, CNNM4, CNOT10, CNOT3, CNTNAP1, COL5A3, COMMD3, COPS7B, COQ3, CPEB2, CPED1, CRCP, CREB1, CREBL2, CRTC1, CRYBG3, CRYL1, CTC1, CTH, CTNNAL1, CTNNBL1, CUL4B, CXCL2, CXCL3, CYB5D1, CYP2U1, CYP46A1, DAAM1, DACT1, DAW1, DBP, DCAF1, DCAF15, DCAF5, DCTN4, DDI2, DDIT4, DDR2, DDX19B, DDX50, DDX59, DDX60, DHODH, DHX15, DIABLO, DIAPH1, DIMT1, DIO2, DISP1, DMAC2, DMTF1, DMXL2, DNAAF11, DNAJC21, DNAL1, DNMT3A, DONSON, DPY30, DRC9, DUSP23, DYNC2I2, DYNLT5, E2F5, E2F6, EARS2, EBAG9, EBF1, EDN1, EHBP1, EIF2D, EIF3G, ELP6, EMSY, ENGASE, ENPP1, ENTPD5, ENTPD6, ENTREP3, EP300, EPB41L5, ERMP1, ESRRA, ETV4, EVC, EVC2, FABP3, FAIM2, FAM110A, FAM120C, FAM151B, FAM217B, FAM24B, FANCA, FANCE, FAP, FARP2, FBRS, FBXL22, FBXL8, FBXO10, FCHSD2, FCRLA, FCSK, FDX1, FGF18, FJX1, FLRT2, FNBP1, FOS, FOSL2, FOXC1, FRAT1, FRG1, FST, FUT4, FZD1, FZD9, G3BP1, GALNT15, GASK1B, GCFC2, GEMIN4, GGT5, GHITM, GJC1, GLCCI1, GLI4, GLIPR1, GLRB, GLRX5, GLYATL1, GOLM2, GPD1L, GPR137, GPR137C, GPR180, GPR19, GRAMD1C, GTF2A1, GTF2I, GTF3A, GTPBP3, GYG1, GYS1, H1-1, H2AC11, H2AC14, H2AC16, H2AC4, H2BC11, H2BC14, H2BC3, H2BC9, H3C1, H3C11, H3C3, H3C7, H3C8, H4C3, H4C8, HACD1, HACD2, HAUS1, HCFC1R1, HCST, HDAC11, HDGFL2, HELLS, HES7, HINT3, HLA-E, HMBOX1, HMCN1, HNMT, HNRNPA2B1, HNRNPUL2, HOMER1, HOMEZ, HOOK2, HRH1, HSD17B12, HSD17B2, HSDL2, HSPA1B, HSPBAP1, HTR7, HUWE1, HYAL3, ICAM4, IFI16, IFIT3, IFITM2, IFT57, IGF1R, IL1R1, INAFM2, INHBA, INHBE, INMT, INTS9, IPMK, IQSEC3, IRF2BPL, ISCA1, ISOC1, ITGB8, ITPK1, ITPKB, ITPKC, ITPR1, ITPR3, ITPRID2, JADE1, JAK2, JUP, KAT7, KAZALD1, KCNJ2, KDM7A, KIAA0232, KIF17, KIF24, KIFC2, KISS1, KLF11, KLF13, KLHDC2, KLHL12, KLHL25, KLHL7, KMT2B, KPNB1, KRTAP2-3, LAMA2, LAMA4, LANCL2, LAS1L, LCOR, LHFPL6, LMCD1, LMNB1, LNPEP, LRP10, LRP6, LRRC8D, LRRCC1, LSM5, LY6K, LY96, LYPLA1, MAB21L2, MACIR, MAGEF1, MAJIN, MAML1, MAN1B1, MAP2K6, MAP3K14, MAPK12, MAPK8IP3, MAPK9, MARCHF4, MARCHF7, MARCKSL1, MARK2, MARS2, MATCAP1, MAX, MCM10, MCM3, MCRIP2, MEAK7, MED7, MEIG1, MEMO1, MEN1, MESD, METTL3, MFAP4, MFSD12, MIA2, MICALL1, MIGA2, MLC1, MLEC, MLF1, MLLT3, MNT, MPND, MREG, MROH8, MRPL48, MRPL54, MRPL58, MSMO1, MST1, MTERF2, MTMR4, MTR, MX1, MYOF, NAA38, NALCN, NAPG, NARS1, NCAPD3, NCBP3, NCOA3, NCOR2, NDRG1, NDUFA6, NEURL2, NGLY1, NID1, NINJ1, NNMT, NOD1, NOL11, NOL3, NOL4L, NR2C2AP, NR4A3, NSMCE4A, NSMF, NT5C2, NT5DC3, NUCKS1, NUDT16L1, NUDT17, NUDT19, NUDT2, NUP98, NUSAP1, OAF, ODR4, OIP5, OMD, OR2F2, OR6Q1, OSBPL6, OSGEPL1, OSR2, OSTM1, OTUD3, OXSM, P2RX6, P4HA2, PACSIN3, PANK1, PAQR8, PARD6B, PARP14, PARP2, PCDH7, PCGF6, PCMT1, PCSK5, PCYOX1, PDCD10, PDCD1LG2, PDE3A, PDE6D, PDIA4, PDIK1L, PELI2, PES1, PFAS, PFN1, PGAP2, PGM2, PHETA1, PHKG2, PI4K2A, PIGU, PIK3CA, PIP4K2B, PITPNM1, PKIA, PKN2, PLBD2, PLCB1, PLCXD2, PLD1, PLEKHG2, PLEKHH2, PLK3, PLS1, PLXNB2, PNKP, PNRC1, PODNL1, POLD2, POLE, POLG, POLQ, POLR3K, POU2F1, PPIC, PPM1D, PPM1L, PPP1CB, PPP1R16A, PPP1R37, PPP2R2A, PPP2R5B, PRELID3A, PRIM2, PRKAA1, PRKAA2, PRMT5, PRPF18, PRPF19, PRPF3, PRR14, PRR14L, PRRC2C, PRRG1, PRRT2, PRRX2, PSMB3, PSMD8, PSME1, PTCH2, PTGER4, PTGES, PTGFR, PTGIR, PTGS2, PTPN21, PTPN4, PTPRN, PXMP2, PYGL, QDPR, R3HDM1, RAB11FIP2, RAB20, RAB29, RAB33A, RAP1B, RAP2B, RAPGEF6, RAPH1, RARG, RBBP5, RBM43, RBMS2, RDH10, REL, RELA, RESF1, RFTN2, RGS2, RHEBL1, RHOBTB3, RHOJ, RILPL2, RIPOR3, RMI2, RMND5B, RNF123, RNF182, RNF187, RNF2, RNF20, RNF216, RNF4, RNF41, RNF7, ROBO4, RPL35A, RPL39, RPL7, RPN2, RPS19, RPS19BP1, RRS1, RSPH14, RSPH4A, RTN2, RTN3, RUBCN, RUVBL2, S100A3, S1PR1, SAC3D1, SAMD9, SAP130, SASH1, SAXO6, SCML1, SCO2, SDR39U1, SELENOO, SENP2, SEPTIN9, SERPINI1, SETD3, SFI1, SFPQ, SGK3, SGPL1, SH3PXD2B, SH3TC2, SHLD1, SIVA1, SIX5, SLC12A2, SLC15A3, SLC16A7, SLC18B1, SLC19A2, SLC1A4, SLC22A17, SLC22A4, SLC25A19, SLC25A21, SLC27A1, SLC29A4, SLC2A13, SLC30A9, SLC35B1, SLC35D4, SLC49A4, SLFN12, SLX4IP, SMC3, SMIM10, SMPDL3A, SMUG1, SNAP25, SNRNP25, SNX27, SOX9, SPACA5, SPAG7, SPAG8, SPART, SPAST, SPC24, SPDYC, SPEF2, SPIRE2, SPON2, SPOUT1, SPRY1, SPRY3, SPRYD3, SPRYD4, SPTLC2, SRRM1, SRSF4, SSBP2, SSC5D, STAM2, STARD10, STARD7, STIM2, STKLD1, STRIP2, STT3B, SUFU, SURF4, SUZ12, SYCP2, SYNGR2, SYTL3, TADA1, TAF1, TAF5, TANC1, TARDBP, TASOR2, TBC1D4, TBCE, TBL2, TCEANC, TCP11L1, TCP11L2, TDRKH, TECR, TEDC2, TET3, TEX22, TFB1M, TFCP2, THEM6, THOC6, TIGD3, TIMM44, TIPE1, TMCO5A, TMEM134, TMEM170A, TMEM185B, TMEM201, TMEM220, TMEM39B, TMEM67, TNC, TNFRSF1B, TNIK, TOB1, TOMM40, TOR1AIP1, TPR, TRADD, TRAF4, TRAPPC6A, TRAPPC6B, TRIM27, TRIM33, TRIM41, TRMT2B, TRUB1, TSC22D2, TSLIG3C, TSNARE1, TSPAN12, TSPAN13, TTC38, TTC9C, TTI2, TTK, TTLL4, TUT7, TXNDC16, UBAC2, UBC, UBE2A, UBE2Q1, UBE2Q2, UBE2W, UBE4A, UBFD1, UBXN2B, UFM1, UNC45A, UPRT, USP28, USP9X, UTP23, UVSSA, VAMP4, VCAM1, VMA21, VPS26B, VPS33A, VPS51, VPS9D1, VRK1, VSIG10, VTN, WASHC2A, WASHC2C, WDR31, WDR70, WDR75, WNK1, WWOX, XRCC2, XYLB, XYLT1, YEATS4, YIF1A, YIPF1, YLPM1, ZBED3, ZBTB1, ZBTB18, ZBTB5, ZC3H11A, ZCCHC2, ZCCHC7, ZDHHC14, ZDHHC8, ZFHX4, ZFTRAF1, ZFX, ZHX1-C8orf76, ZMIZ2, ZMYND19, ZNF182, ZNF251, ZNF276, ZNF285, ZNF30, ZNF324B, ZNF331, ZNF334, ZNF354B, ZNF367, ZNF37A, ZNF417, ZNF451, ZNF492, ZNF497, ZNF554, ZNF593, ZNF596, ZNF624, ZNF652, ZNF675, ZNF682, ZNF687, ZNF726, ZNF740, ZNF749, ZNF764, ZNF768, ZNF783, ZNF786, ZNF789, ZNF800, ZNF804A, ZNF808, ZNF813, ZNF862, ZNF879, ZNRF1, ZRANB3, ZSCAN20, ZYG11B
Column: 13059_2021_2465_MOESM4_ESM.xlsx-NucS8-gene
Caption: in Additional file 1: Suppl. Notes, Fig. S16 and Additional files 2, 3 and **4**  Additional file 4. The lists of cell type-specific NucSs-genes for IMR90

Paper: PMC8390234 (part 5 of 6)
